Paper: PMC4247668
Gene lists read by software from the paper's tables and supplementary files (Rummagene). Names were converted to human gene symbols, whatever the organism studied; row order is not kept.

Column: 13287_2013_Article_401.nxml--Antibody
Caption: amplified using gene specific primers, for which the primer sequences are provided in Table **2**  List of primers used for RT-PCR analysisβ-actinP21P53P16XRCC4PTNMCM3CDKN2BERCC3CmycVEGF-ATGF-βAng-1IL-6HGF
Genes (9): CD34, THY1, ALCAM, NGFR, CD44, NT5E, CD200, PTPRC, CD80

Column: 13287_2013_Article_401.nxml--Markers
Genes (9): XRCC4, HGF, MCM3, TP53, CDKN2B, IL6, PTN, CDKN2A, ERCC3
